Paper: PMC4466270
Source: Rummagene, which extracts columns of genes from supplementary tables. Genes are given as human symbols even where the study used another organism, and not in the table's order.

Column: ppat.1004930.s006.docx-0-Gene_ID
Caption: otherwise observed after stimulation of cDC with the TLR3 ligand Poly(I:C) (Fig 1B and **S1**)  Fold change in expression of 28 ISGs in cDCs after HIV-1 infection.(DOCX)  Click here for additional data file
Genes (24): IFIT2, IFI44, IRF4, IFITM2, SUN2, IFI27, IFI44L, IFIH1, TRIM5, OAS1, IFI6, IRF7, IFIT3, IRF1, IFI30, IFITM3, IRF3, ISG15, MX1, IFIT1, IFITM1, IFI35, SP110, MX2
